Paper: PMC12559342
Gene lists read by software from the paper's tables and supplementary files (Rummagene). Names were converted to human gene symbols, whatever the organism studied; row order is not kept.

Column: 41420_2025_2790_MOESM3_ESM.xlsx-Foglio1-ID
Genes (82): FAM162A, RPL7L1, PYCR2, MTIF2, LDHB, FOXO3, AURKAIP1, HEATR1, MRPS15, RNASEH1, PARP1, BOLA3, UQCRH, MRPL55, YRDC, MRPS5, MRPS9, NDUFB4, CRYAB, CLUH, HK2, OCIAD1, PARK7, NOL7, MRPS10, PUS1, TRIT1, SOX4, MRPL14, RGS2, MUL1, LTAP1, MGST1, CYP1B1, DNAJC11, MRPL20, NDUFS5, MRPL42, MFN2, HSPE1, SULT4A1, AGMAT, FLVCR1, NDUFS2, SLC25A33, ATAD3A, ABCD3, NGDN, HSPD1, ATAD3B, MRPL37, AK2, IARS2, STARD7, MRPL19, TOP1MT, COX20, PGAM5, SLC25A3, ME1, TOMM20, USP48, COA7, FKBP4, MRPS21, FH, PHB2, DTYMK, PRDX6, GUK1, TARDBP, HSP90AB1, EIF5B, SLIRP, KYNU, SLC30A7, SDHB, TOMM22, PPIF, TIMM17A, MRPL9, LRPPRC

Column: 41420_2025_2790_MOESM4_ESM.xlsx-Foglio1-ID
Genes (65): PEA15, ASNS, OSGIN1, DNAJC3, HSPA5, SMAD6, HERPUD1, HMOX1, FGF2, CYP1B1, ANKLE2, SDF2L1, XBP1, DRAM1, BLOC1S2, USP36, SKP2, CHAC1, TMEM109, EGFR, ID1, SETX, SPHK1, OLR1, RRAGC, AMIGO2, ARHGEF7, RRP1B, SERPINE1, SLC7A11, SFN, IL7R, KLF4, GCLC, LRP8, HK2, PICALM, GADD45A, AEN, HSP90B1, ID3, FOSL1, HIPK2, TIMP3, GCLM, SYVN1, PHLDA2, SOD2, TNFRSF21, PLK3, IRS2, PPIF, PIAS4, TARDBP, DDIT3, THBS1, EXOC5, HYOU1, PIM3, CALR, HSPA1A, NEK6, SQSTM1, TNFRSF12A, MDM4
